Gene lists read by software from the paper's tables and supplementary files (Rummagene). Names were converted to human gene symbols, whatever the organism studied; row order is not kept.

Genes (614): ABCA2, ABCA3, ABCB1, ABHD18, ACACB, ACAD10, ACCS, ACSBG2, ACSF2, ACTBL2, ACYP1, ADAMTS20, ADAMTS9, ADAMTSL1, ADAT1, ADCY6, ADCY7, ADORA1, ADRA1A, ADSS1, AEN, AFG1L, AGMAT, AIMP2, AIPL1, AJAP1, AK5, AKAP11, ALAD, ALG3, ALPK1, ALS2, AMDHD2, ANK2, ANKMY1, ANKRD52, ANKRD6, ANKS1A, ANO5, AOAH, AP1B1, AP1G2, APBB1, APC, APEH, APOA5, ARFGAP2, ARFGEF3, ARHGAP32, ARHGAP39, ARHGEF11, ARMC9, ARPC1B, ARRDC2, ARSG, ART1, ASIC5, ASS1, ASTN2, ATAD3C, ATP1A4, ATP2B4, ATP6V0A4, ATP6V0D2, ATP8B3, ATP9B, ATXN7, B4GALT1, BBS9, BDP1, BIN3, BLK, BMPR2, BOD1L1, BOK, BOLA1, BRD2, BSCL2, C2orf80, C6, C6orf58, C6orf89, C7, C8G, CABLES2, CACNA1H, CAD, CAMK1, CAPN1, CAPN5, CAPS2, CAPZA1, CATSPER4, CBS, CC2D1A, CCDC146, CCDC15, CCDC180, CCDC185, CCDC27, CD163, CDA, CDH10, CDKAL1, CEACAM7, CEBPZ, CELA3B, CELSR2, CEP126, CEP43, CEP70, CERS5, CFAP57, CFI, CHD7, CHD9, CHP2, CHRNE, CIP2A, CLCNKB, CLK2, CLPX, CLRN3, CNIH4, CNOT10, COQ2, COQ8A, CPPED1, CRAT, CRB1, CSF2RB, CSMD1, CST4, CTR9, CUEDC2, CWC22, CYP1A2, CYP27C1, CYP3A4, CYP3A43, CYP4F3, DAAM2, DAGLA, DARS2, DBF4B, DDX41, DEFB118, DENND2D, DGKH, DHRS2, DHX34, DHX57, DHX8, DLG4, DLGAP3, DLL1, DMRT3, DMXL1, DMXL2, DNAH1, DNAI1, DNAJC13, DNMT3B, DPH2, DPP10, DRC2, DUOX1, DUSP23, DUXA, DYNC2I1, EAF1, ECHDC3, EDRF1, EEF1AKMT1, EGF, EGR2, EHBP1, EHMT1, EIF4B, ELFN2, ELMOD2, ELOA, EMSY, ENKUR, ENPEP, ENPP6, ENTPD4, EPB41L2, EPCAM, EPHX2, EPS15L1, ERCC6, ERGIC1, ERICH1, ERO1B, ETV7, EVC2, EVI5, EVPLL, EYA2, FA2H, FAM151A, FAM169A, FAM170A, FAM217A, FAM8A1, FARP1, FBXO30, FBXW9, FCHO2, FCRLA, FER, FER1L6, FGGY, FLNB, FMO4, FRMD4B, FRRS1, FRY, FSCN1, FYB2, GALNT17, GALNT8, GARIN5A, GATAD2A, GBP6, GEMIN4, GET4, GGNBP2, GHRL, GIT2, GK2, GOT1, GPATCH8, GPD2, GPR146, GPR37L1, GRID1, GSS, GUCY2C, H3C1, H3C10, HABP2, HAUS2, HELLS, HERC1, HERC4, HEXD, HHLA2, HIPK4, HK3, HKDC1, HOOK2, ICAM1, IGSF10, IGSF3, IGSF5, IKBKE, IL11RA, IL12RB1, IL24, INO80, INO80D, INPP5D, IQGAP2, IRS1, IRX1, ITGA7, ITGA9, ITGAD, ITGAV, ITIH2, ITIH5, ITK, ITPR3, JAK2, JPH3, KANK2, KATNIP, KCNH7, KIF14, KIF25, KRT79, KRTAP4-12, KTI12, KY, LAD1, LAMA3, LAMB4, LAP3, LAYN, LBR, LBX2, LDLR, LMNA, LOXL2, LRP12, LRRC28, LRRC31, LRRC56, LRRC61, LRRC74A, LRRC75B, LRRK2, LSG1, LY6G6F, LYPD3, LYST, MACC1, MACROD2, MAEL, MAP3K20, MAPK4, MARCHF7, MAST1, MCF2L2, MCOLN2, MED13, MEGF11, METTL18, METTL25B, MIB2, MICAL2, MICAL3, MIER1, MKNK1, MLH1, MLPH, MMP19, MRPL16, MTMR7, MTUS1, MYB, MYH1, MYH4, MYLK4, MYO1G, MYO1H, MYO5A, MYO9A, MZF1, NCAPG2, NCOR1, NEDD4L, NEK9, NIPBL, NLRP12, NLRP6, NMBR, NMS, NOD2, NOL6, NR2C1, NT5C3B, NTSR1, NUP210L, NUP58, NUTM1, NXF1, OLFML2B, OOSP2, OPN3, OPRM1, OR10J5, OR10K2, OR11H4, OR1M1, OR2J3, OR6C6, OR6C76, OR6X1, OR9Q2, OSBP2, OTOP3, OTUD3, P2RY14, P4HTM, PALD1, PANK4, PARD6B, PATE1, PCCB, PCDH17, PCDHA7, PCDHB11, PCDHB14, PCDHGB3, PCK1, PCM1, PCNX1, PCOLCE2, PDE6C, PDGFD, PEG3, PER3, PEX13, PFKL, PGAM5, PGD, PGR, PGS1, PHKB, PHLDB3, PHLPP2, PI4KA, PIK3C2A, PKD1, PKHD1, PKMYT1, PLEKHA6, PLPP6, PLSCR2, PLTP, PMS1, PNMA8A, POMC, PPP1R12C, PPP1R15B, PPP1R21, PPP1R3A, PPP1R3D, PPP1R9A, PPP2R3A, PRF1, PRKCI, PRKD2, PRORP, PRPS1L1, PRRC2C, PRUNE1, PSKH1, PSMD3, PSMF1, PTGR1, PTH2R, PTPN13, PTPRG, PYGM, R3HDM2, RAB21, RAB32, RAB3GAP1, RABL6, RAD54L, RAI1, RAPGEF2, RASGRF2, RASL10A, RBM11, RELL1, RFWD3, RFX2, RGL2, RGL4, RGP1, RGS3, RGS9, RLF, RMC1, ROR1, RRS1, RSPH6A, S1PR4, SAMD3, SAMD9L, SAV1, SCN4A, SCNN1A, SCRIB, SEC61B, SELENOO, SEMA4A, SERINC1, SERPINA3, SERPINB8, SERPINI2, SH2D5, SHPRH, SIDT1, SKA1, SLC18A1, SLC22A8, SLC26A9, SLC28A2, SLC35F1, SLC38A1, SLC38A12, SLC38A4, SLC38A7, SLC5A1, SLC9A2, SLCO1A2, SLIT3, SMAP2, SNAPC4, SND1, SOS2, SPACA9, SPAG5, SPATA31H1, SPHKAP, SPRYD4, SPTBN1, SRPK1, SRPRB, SRRD, SRRM2, SSH3, ST6GAL2, STAC3, STARD13, STK11IP, STRN, SUSD5, SV2B, SYNE3, SYNJ2, SYNPO, SZT2, TARBP1, TASOR2, TCOF1, TEAD3, TEKT2, TELO2, TEX14, TF, TFF2, TFF3, TGM7, THAP3, THBS1, THBS3, TKFC, TLE6, TLR2, TLR4, TMCO5A, TMEM143, TMEM175, TMEM190, TMEM63C, TMEM82, TMPRSS6, TMX2, TNFRSF21, TNS3, TOE1, TPR, TREH, TRIM22, TRIM47, TRMT5, TRPV2, TRPV4, TSHZ3, TSPYL1, TTC21B, TTLL7, TTYH2, TUT1, TYW2, UBAP1, UBE2O, UBR4, UGT2A1, UNC13C, UNC45B, UPB1, UPP2, URB2, USF3, USP14, USP19, USP34, USP37, USP43, UTP18, VDR, VPS13C, VPS26C, VPS9D1, WDHD1, WDR35, WDR41, WDR43, WSCD1, XIRP1, YBX3, ZC3H7B, ZDHHC8, ZER1, ZFAND4, ZGRF1, ZHX3, ZMIZ1, ZNF181, ZNF239, ZNF318, ZNF329, ZNF366, ZNF441, ZNF516, ZNF521, ZNF552, ZNF597, ZNF599, ZNF609, ZNF726, ZNF785, ZNF786, ZNF816, ZNF829, ZSCAN29
Column: 41467_2023_37849_MOESM4_ESM.xlsx-Supplementary_Table_4-Unnamed_3
Caption: genetically identified 4453 samples of AJ ancestry across 9076 QC-passed IBDGC WES samples, comprising **1**  Supplementary Data 1-18

Genes (154): ADA, ADAM30, ADCY3, ARHGAP45, ATG16L1, BABAM2, BORCS5, C1orf53, CALM3, CARD11, CARD9, CCDC88B, CCL13, CCL2, CCR6, CD226, CD40, CD48, CD6, CEBPB, CEBPG, CISD1, CNTF, CPEB4, CREB5, CREM, CRTC3, CTSZ, CXCR5, DAP, DLD, DNMT3B, DOK3, EBF1, EPO, ERAP1, ERAP2, FASLG, FCGR2A, FCGR2B, FCGR3A, FOS, FOSL2, FUT2, GALC, GNA12, GPR18, GPR183, GPR35, GPR65, GPX4, HCK, HNF4A, ICOSLG, IFIH1, IFNAR1, IFNG, IFNGR2, IKZF1, IL10, IL12B, IL15RA, IL18RAP, IL1R1, IL2, IL21, IL23R, IL27, IL2RA, IL31RA, IL6ST, IPMK, IRF5, IRF8, IRGM, ITGAL, ITIH4, JAK2, JAZF1, JRKL, KIF21B, LACC1, LGALS9, LIF, LITAF, LPXN, LRRK2, LSP1, MAML2, MANBA, MAP3K8, MLH3, MST1, MUC19, NDFIP1, NFIL3, NFKB1, NKX2-3, NOD2, NOS2, NXPE1, NXPE4, ORMDL3, OSM, PHACTR2, PLCL1, PRDM1, PRKCB, PRKCD, PRXL2A, PTGER4, PTPN22, RASGRP1, REL, RELA, RFTN2, RIPK2, RORC, RPS6KA2, RPS6KB1, SLC9A3, SMAD3, SMAD7, SMURF1, SOCS1, SP140, SPRED1, SPRED2, SPRY4, STAT1, STAT3, STAT4, TAB1, TAGAP, TNFAIP3, TNFRSF14, TNFRSF18, TNFRSF4, TNFRSF6B, TNFRSF9, TNFSF15, TNFSF18, TNNI2, TRAF3IP2, TRIB1, TSPAN14, TUBD1, TYK2, UCN, VDR, ZFP36L1, ZFP90, ZNF831, ZPBP
Column: 41467_2023_37849_MOESM4_ESM.xlsx-Supplementary_Table_5-Supplementary_Table_5_List_of_known_IBD-related_genes_used_for_gene_prioritizations_and_pathway_analyses
Caption: genetically identified 4453 samples of AJ ancestry across 9076 QC-passed IBDGC WES samples, comprising **1**  Supplementary Data 1-18

Genes (124): ADORA1, ANKRD6, ANP32B, ANXA6, ASIC5, ATP6V0D2, C6orf58, CCDC15, CCT7, CDKAL1, CHD9, CIMIP2C, CLIP3, CLPX, CLRN3, CST4, DAB1, DAGLA, DARS2, DLG4, DPH2, DPP10, DYNC2I1, EDRF1, EGR2, EHMT1, EPHX2, ERICH1, ERO1B, EVPLL, FCHO2, FRMPD1, GALNT8, GET4, GGNBP2, GJD2, GK2, GPD2, GSS, HAUS2, HHLA2, HSD17B8, ICAM1, IGSF3, IL33, INPP5D, INTS7, IRX1, ITK, KCNIP3, KIF25, KTI12, LAMP3, LBR, LBX2, LRRC56, LRRC74A, LRRK2, MCOLN2, MED13, MELTF, MIER1, MRPL16, MYNN, NANOS2, NECAP1, NMS, NOD2, NOL6, NR2C1, NTSR1, NUMA1, OGFOD1, OPTC, OR10J5, OR6C6, OR6C76, P4HTM, PCOLCE2, PDGFD, PEX13, PLEKHA6, PLSCR2, PLTP, PPP1R3D, PRSS36, PTCHD4, RAB32, RAD54L, RELCH, RGS1, RLF, RNF39, RPUSD1, RRS1, SCFD2, SH2D5, SLC35F1, SLC45A4, SPACA9, SPAG5, SPATA31H1, SPHKAP, SRRD, SSH1, SUSD1, SUSD5, TELO2, TFCP2, THAP3, TLR4, TOE1, TUT1, USP37, VCPKMT, VDR, ZFAND4, ZMIZ1, ZNF329, ZNF552, ZNF556, ZNF597, ZNF695, ZNF785
Column: 41467_2023_37849_MOESM4_ESM.xlsx-Supplementary_Table_6-Supplementary_Table_6_Summary_of_top_candidate_IBD_genes_from_each_pathway_and_functional_enrichment_analyses
Caption: genetically identified 4453 samples of AJ ancestry across 9076 QC-passed IBDGC WES samples, comprising **1**  Supplementary Data 1-18

Genes (43): ADORA1, ANP32B, ANXA6, ATP6V0D2, CDKAL1, CLIP3, CST4, DAB1, DAGLA, DLG4, EGR2, EHMT1, GGNBP2, GSS, HHLA2, ICAM1, IL33, INPP5D, IRX1, ITK, KCNIP3, LAMP3, LBR, LRRK2, MCOLN2, MED13, MIER1, NOD2, NR2C1, NTSR1, NUMA1, P4HTM, PDGFD, PLSCR2, PLTP, RGS1, TELO2, TFCP2, TLR4, VDR, ZMIZ1, ZNF329, ZNF695
Column: 41467_2023_37849_MOESM4_ESM.xlsx-Supplementary_Table_7-Supplementary_Table_7_Gene_prioritization_by_counting_shared_IBD_genes_in_pathways_and_gene_modules
Caption: genetically identified 4453 samples of AJ ancestry across 9076 QC-passed IBDGC WES samples, comprising **1**  Supplementary Data 1-18

Genes (22): CDKAL1, DYNC2I1, EGR2, EPHX2, ICAM1, IL33, INPP5D, ITK, LAMP3, LRRK2, MCOLN2, NOD2, PCOLCE2, PDGFD, PLTP, PRSS36, RAB32, RGS1, SUSD5, TLR4, VDR, ZNF329
Column: 41467_2023_37849_MOESM4_ESM.xlsx-Supplementary_Table_7-Unnamed_1
Caption: genetically identified 4453 samples of AJ ancestry across 9076 QC-passed IBDGC WES samples, comprising **1**  Supplementary Data 1-18

Genes (24): ADORA1, CHD9, EGR2, EHMT1, HAUS2, ICAM1, IL33, INPP5D, ITK, KCNIP3, LRRK2, MED13, NMS, NOD2, NR2C1, NTSR1, NUMA1, PDGFD, PPP1R3D, RGS1, SSH1, TLR4, TOE1, VDR
Column: 41467_2023_37849_MOESM4_ESM.xlsx-Supplementary_Table_7-Unnamed_2
Caption: genetically identified 4453 samples of AJ ancestry across 9076 QC-passed IBDGC WES samples, comprising **1**  Supplementary Data 1-18

Genes (104): ADORA1, ANKRD6, ANXA6, ASIC5, ATP6V0D2, CCDC15, CCT7, CDKAL1, CHD9, CIMIP2C, CLIP3, CLPX, CLRN3, CST4, DAB1, DAGLA, DARS2, DLG4, DPP10, EDRF1, EGR2, EHMT1, EPHX2, ERICH1, FCHO2, FRMPD1, GALNT8, GET4, GJD2, GK2, GPD2, GSS, HHLA2, ICAM1, IGSF3, IL33, INPP5D, INTS7, IRX1, ITK, LBR, LBX2, LRRC56, LRRC74A, LRRK2, MCOLN2, MED13, MELTF, MIER1, MRPL16, MYNN, NANOS2, NMS, NOD2, NOL6, NR2C1, NTSR1, NUMA1, OGFOD1, OPTC, OR10J5, OR6C6, OR6C76, P4HTM, PCOLCE2, PDGFD, PEX13, PLEKHA6, PLTP, PPP1R3D, PRSS36, PTCHD4, RAB32, RAD54L, RELCH, RGS1, RLF, RPUSD1, RRS1, SCFD2, SH2D5, SLC35F1, SLC45A4, SPACA9, SPAG5, SPATA31H1, SPHKAP, SRRD, SSH1, SUSD1, TELO2, TFCP2, THAP3, TLR4, TUT1, USP37, VDR, ZFAND4, ZMIZ1, ZNF552, ZNF556, ZNF597, ZNF695, ZNF785
Column: 41467_2023_37849_MOESM4_ESM.xlsx-Supplementary_Table_7-Unnamed_3
Caption: genetically identified 4453 samples of AJ ancestry across 9076 QC-passed IBDGC WES samples, comprising **1**  Supplementary Data 1-18

Genes (10): EGR2, ICAM1, IL33, INPP5D, ITK, LRRK2, NOD2, PDGFD, TLR4, VDR
Column: 41467_2023_37849_MOESM4_ESM.xlsx-Supplementary_Table_11-Unnamed_3
Caption: genetically identified 4453 samples of AJ ancestry across 9076 QC-passed IBDGC WES samples, comprising **1**  Supplementary Data 1-18

Genes (11): EGR2, ICAM1, IL33, INPP5D, ITK, LRRK2, NOD2, PDGFD, RGS1, TLR4, VDR
Column: 41467_2023_37849_MOESM4_ESM.xlsx-Supplementary_Table_16-Unnamed_4
Caption: genetically identified 4453 samples of AJ ancestry across 9076 QC-passed IBDGC WES samples, comprising **1**  Supplementary Data 1-18

Paper: PMC10119186
